Paper: PMC10844292 (part 2 of 5)
Source: Rummagene, which extracts columns of genes from supplementary tables. Genes are given as human symbols even where the study used another organism, and not in the table's order.

Column: 41467_2024_45213_MOESM6_ESM.xlsx-BC_J_RemV_vs_RemB-marker
Genes (138): HMMR APOBEC3G GAB2 JCHAIN IFITM2 MCM4 DOCK8 STAT5A AIM2 APOBEC3C MS4A1 CD38 BIRC3 LGALS9 CD40 BLNK TYMS CNOT2 BLK IGBP1 JUNB PIK3IP1 CD86 STAT3 RGS1 ITGAE LIPA CD79B PTTG2 S100A10 CD3E RNASE6 SELPLG CD69 LGALS1 ITGAX NAMPT LAT2 PAX5 POU2AF1 LGALS3 ADA AIFM2 CYB5B CD74 ANXA5 CD37 MYD88 PDIA4 IL12A BIN2 DUSP2 ITGB2 GIMAP2 PCNA RIPOR2 IRF8 PDIA6 YBX3 CD63 CD79A IL2RB CD44 ENTPD1 VSIR MCM2 LTB SLC7A7 TCF4 PCLAF GAPDH MZB1 RPN2 BAX VPS28 BYSL PTPRC GNAI2 TNFSF10 CD27 LYN IL23R FAS CXCR3 CD22 IL12RB1 TNFRSF17 CD70 IFNGR1 FOXO1 KDELR1 PRDM1 STAT6 CD300A PASK BTLA LY86 TLR9 TMEM97 VPREB3 COPG1 LILRB4 ATF6B IL32 TRIB2 JUN ITGA4 IKZF1 XBP1 MKI67 SELL RUNX3 NT5E CASP5 PIK3AP1 CXCR4 IFITM3 DUSP1 CCR9 LAMP1 IL15RA MYC CTSD CD52 EGR1 AURKB CD48 FOSB FTH1 MYO18A FCER2 CCND2 IRF4 TOP2A BTG1 UBE2C ARL4C LAP3

Column: 41467_2024_45213_MOESM6_ESM.xlsx-BC_K_FlareB_vs_RemB-marker
Genes (111): STAT3 CD79A IL4R PDIA6 RPN2 EGR1 DUSP2 ITGAM GNAI2 APOBEC3G CD24 PDIA4 VPS28 CD69 IFITM3 LGALS9 PAX5 CCR7 IKZF1 CR2 IGBP1 VSIR LGALS1 IFITM2 APOBEC3C LAT2 LTB IL23R FOSB STAT5A JUN LCK MYO18A CD44 LIPA XBP1 MYC CASP5 CD27 CD74 IL6 IRF4 BTG1 CD63 YBX3 PIK3AP1 TCL1A VPREB3 GAPDH MZB1 BAX BACH2 PIK3IP1 PTPRC DOCK8 CD200 CD48 TRIB2 IRF8 LAMP1 FCER2 FYN TNFRSF13C MCM2 BCL2 ARL4C CD40 BCL2A1 CD22 RGS1 CD72 ITGAE CCL5 LY86 CD52 SELL COPG1 ITGAX DUSP1 NT5E FTH1 ATF6B BLNK BIN2 CD6 CBLB CXCR4 RUNX3 S100A10 FOXP1 CXCR5 MYD88 CD37 MS4A1 LAP3 JCHAIN STAT6 LYN TCF4 ITGB2 RIPOR2 RNASE6 CD79B ENTPD1 CD38 CHI3L2 AIM2 BIRC3 ANXA5 POU2AF1 JUNB

Column: 41467_2024_45213_MOESM6_ESM.xlsx-BC_K_FlareV_vs_FlareB-marker
Genes (115): ANXA5 BIN2 LYN COPG1 IL4R NCR3 CD40 BCL2A1 CNOT2 MYD88 PDIA6 BLK POU2AF1 ITGAM LAT2 FTH1 MS4A1 CD79B JUN ITGB2 CR2 NIBAN3 TRIB2 AIM2 S100A10 CD24 LAP3 PIK3IP1 CD44 CASP5 RIPOR2 RPN2 FAS APOBEC3G PTPRC PIK3AP1 CD48 CD69 STAT3 SLC7A7 MYO18A LIPA BLNK CD74 ARL4C VPS28 IRF4 CD1C FCER2 LGALS1 IFITM2 CD22 DOCK8 EGR1 BTG1 YBX3 CD6 CD52 LTB RGS1 ELMO2 BIRC3 STAT5A TCL1A TCF4 GAPDH STAT6 DUSP2 CD27 PAX5 XBP1 FOSB TNFRSF13C IRF8 IGBP1 APOBEC3C BACH2 JCHAIN FYN LGALS9 BCL2 IL6 MZB1 IKZF1 CD37 CXCR5 ENTPD1 JUNB CXCL5 LY86 CCL5 FOXP1 ITGAX CD79A IL23R SELL CCR7 RUNX3 CBLB VPREB3 BAX PCNA LCK VSIR GNAI2 CD63 DUSP1 CD72 LAMP1 CXCR4 MYC CD86 PDIA4 ITGAE ATF6B

Column: 41467_2024_45213_MOESM6_ESM.xlsx-BC_K_FlareV_vs_RemV-marker
Genes (109): IL6 MS4A1 FOSB CASP5 CD48 LTB LGALS1 TRIB2 PDIA6 ANXA5 CD86 MYD88 ITGB2 STAT5A APOBEC3G ITGAE LIPA IKZF1 STAT3 DUSP1 PCNA CCR7 CCL5 BIRC3 NCR3 PIK3IP1 TNFRSF13C TCL1A RNASE6 CXCR5 ELMO2 CD79A CD44 S100A10 JCHAIN VPREB3 CD24 RPN2 FCER2 BCL2A1 MZB1 BACH2 CD74 SLC7A7 JUNB SELL CXCL5 YBX3 CXCR4 PTPRC STAT6 BIN2 CD52 IFNGR1 ITGAX CD37 DOCK8 BCL2 PDIA4 ATF6B IL4R JUN RIPOR2 FAS NIBAN3 MYO18A PIK3AP1 XBP1 ITGA4 RGS1 LAMP1 FTH1 LY86 CD40 LGALS9 IL23R BTG1 BLNK CD79B FYN LAT2 POU2AF1 IFITM2 CD22 RUNX3 LYN CD72 CD1C VPS28 CR2 IGBP1 VSIR LAP3 CD69 CD27 BLK GNAI2 CD63 ENTPD1 BTLA BAX CNOT2 PAX5 IRF8 DUSP2 MYC GIMAP2 EGR1 GAPDH

Column: 41467_2024_45213_MOESM6_ESM.xlsx-BC_K_RemV_vs_RemB-marker
Genes (101): IL23R ANXA5 BAX CD69 APOBEC3C ITGA4 FTH1 EGR1 IRF8 MCM2 CD52 PDIA4 CD48 IFITM3 NIBAN3 DOCK8 GIMAP2 RUNX3 IKZF1 GNAI2 POU2AF1 IL4R RIPOR2 ITGAX DUSP2 LYN STAT3 CD40 CD79B ATF6B LY86 LGALS1 LIPA CD37 CCR7 CASP5 PIK3AP1 MYD88 JCHAIN CHI3L2 CXCR5 CD200 IFNGR1 YBX3 MYO18A TNFRSF13C PDIA6 TCL1A CD1C CD24 RPN2 CXCR4 ITGAE STAT5A CD22 LAP3 IFITM2 JUNB GAPDH TRIB2 LAMP1 STAT6 MS4A1 BTLA CD79A CD74 RGS1 ITGB2 CD72 MZB1 BCL2A1 IGBP1 NT5E RNASE6 PIK3IP1 DUSP1 FOSB LAT2 BLNK PAX5 APOBEC3G VPREB3 LTB VSIR PTPRC IL6 CR2 LGALS9 CD63 CD44 FCER2 S100A10 CD27 MYC JUN SELL CD38 BIRC3 BTG1 VPS28 BIN2

Column: 41467_2024_45213_MOESM6_ESM.xlsx-CD4_A_FlareB_vs_RemB-marker
Genes (119): GAPDH CTSW LAMP1 CD52 NKG7 TBX21 IL23R PDIA4 PCNA EGR1 ADA BCL11B IFITM3 DOCK8 CD74 ELMO2 S100A10 TCF7 MYD88 SELPLG RGS1 TNFSF8 IL7R PASK CXCR3 ATF6B JUNB APOBEC3G TNFSF10 FAS JUN RUNX3 LAT CD3G TRAT1 FYN IL4R IFNGR1 APOBEC3C CD3E STAT4 SELL CD7 ZAP70 IL32 CD48 TNF CD300A TNFRSF25 CD69 RIPOR2 ANXA5 CD37 CXCR4 BAX ITGB2 LGALS9 PRDM1 RPN2 STAT6 GIMAP2 MYO18A NCOR2 BIRC3 IKZF1 CCND2 CD3D LTB CD63 GZMK ARL4C CCL5 IL2RB CD44 CTSD GZMA LEF1 GIMAP5 CD247 FOSB ITGA4 PRF1 CD2 VPS28 CCR7 CST7 CD27 MYC STAT5A CD28 LIPA PIK3IP1 CD4 XBP1 IGBP1 DPP4 FYB1 ICOS DUSP1 CBLB CD6 BCL2 BIN2 LGALS1 LGALS3 CASP5 KLRG1 IFITM2 LCK STAT3 BTG1 GNAI2 TRIB2 PDIA6 PTPRC VSIR KLRB1 DUSP2 CD5

Column: 41467_2024_45213_MOESM6_ESM.xlsx-CD4_A_FlareV_vs_FlareB-marker
Genes (120): LAT NCOR2 CD2 LTB CTSD STAT6 CD247 CXCR4 IFITM2 FYN CD48 BTG1 MYD88 IGBP1 PRDM1 BCL11B PTPRC CD44 GNAI2 LGALS3 CCR7 CD6 CD3E CD27 EGR1 SELPLG KLRB1 PASK IL4R APOBEC3G CD74 GZMK LGALS9 BAX DOCK8 LAMP1 IKZF1 ZAP70 KLRG1 TBX21 CD7 BCL2 TNFRSF25 RORA LEF1 PDIA6 GAPDH MYO18A DUSP2 IL23R GZMA CCND2 IL7R GIMAP2 TNFSF8 DUSP1 FOSB ITGB2 CD5 CBLB VSIR NKG7 BIN2 XBP1 DPP4 RUNX3 ANXA5 ATF6B CD4 BIRC3 CTSW JUN TRAT1 TCF7 CD37 CD52 JUNB CD300A ITGA4 GIMAP5 ADA CST7 IL2RB PRF1 CD69 IFNGR1 LIPA ARL4C MYC VPS28 FAS FYB1 CD3D CXCR3 CD28 PCNA CASP5 RIPOR2 CD3G PIK3IP1 STAT3 TRIB2 TNF STAT4 TNFSF10 IL32 CCL5 LGALS1 PDIA4 RPN2 ICOS STAT5A ELMO2 SELL S100A10 APOBEC3C LCK RGS1 CD63 IFITM3

Column: 41467_2024_45213_MOESM6_ESM.xlsx-CD4_A_FlareV_vs_RemV-marker
Genes (121): CD4 CD7 CD37 ARL4C ANXA5 NCOR2 LTB IFNGR1 CXCR4 TRAT1 IL32 IL4R RGS1 LEF1 SELL ITGB2 MYO18A NKG7 TRIB2 CTSW GIMAP5 CTSD GZMA CD2 ITGA4 LGALS1 PDIA4 SELPLG MYD88 CD74 CD247 GNAI2 GAPDH IL23R KLRB1 LIPA BCL11B JUNB LAT PDIA6 GIMAP2 LGALS3 S100A10 CD52 ELMO2 STAT3 IFITM2 BIN2 DUSP1 BAX STAT4 RORA IFNG FYN CCND2 IKZF1 TNFRSF25 TBX21 LAMP1 VPS28 CD3G CD27 PRDM1 XBP1 BCL2 DOCK8 TNF PTPRC JUN ATF6B CCL5 CD3E FOSB PRF1 CCR7 RIPOR2 CD5 VSIR TCF7 BIRC3 FAS APOBEC3C MYC CD3D ICOS CD48 TNFSF8 ZAP70 ADA LGALS9 IFITM3 CST7 CD44 PASK CXCR3 CD28 PIK3IP1 DUSP2 GZMK APOBEC3G RUNX3 FYB1 STAT6 TNFSF10 CD300A CASP5 KLRG1 IL2RB CBLB CD6 IL7R IGBP1 LCK CD63 DPP4 STAT5A CD69 BTG1 PCNA EGR1 RPN2

Column: 41467_2024_45213_MOESM6_ESM.xlsx-CD4_A_RemV_vs_RemB-marker
Genes (117): TNFSF10 CD63 BCL2 GNAI2 ATF6B CD3E DPP4 CBLB ADA GIMAP2 PDIA6 LGALS1 IL32 BIRC3 CD300A TRAT1 IL7R PRDM1 FAS DUSP2 KLRB1 CTSD VPS28 LGALS9 IL23R PTPRC CD28 CXCR4 ZAP70 IKZF1 STAT4 CD44 STAT6 SELL ITGA4 PIK3IP1 IL4R IGBP1 LTB BTG1 BCL11B CCL5 CD247 ITGB2 GZMK PDIA4 CD4 MYC XBP1 CD48 CD6 CD7 GAPDH BAX CCND2 RGS1 APOBEC3G CST7 SELPLG ELMO2 CD3D TNFRSF25 NCOR2 LIPA CXCR3 LAT TNF LCK FYB1 CD74 TBX21 DUSP1 TNFSF8 APOBEC3C GZMA IL2RB ICOS RUNX3 CD37 EGR1 IFNG MYO18A S100A10 CD3G TCF7 NKG7 LEF1 DOCK8 TRIB2 IFITM3 IFITM2 CD69 LGALS3 CTSW GIMAP5 CD2 BIN2 RPN2 PASK STAT5A LAMP1 PCNA CD27 FOSB JUNB CASP5 RIPOR2 CD52 MYD88 JUN VSIR ANXA5 KLRG1 ARL4C CD5 STAT3 FYN

Column: 41467_2024_45213_MOESM6_ESM.xlsx-CD4_B_FlareB_vs_RemB-marker
Genes (110): NKG7 GZMB B3GAT1 LEF1 FYB1 BIN2 IL4R LGALS1 CD300A TBX21 APOBEC3C CCL4 ITGAM PIK3IP1 CCL5 CD6 PCNA IL23R ZNF683 ANXA5 RORA CCL3 IL2RB CD37 STAT3 CTSD CD2 ITGB2 CD247 GNLY ARL4C APOBEC3G GIMAP2 DUSP1 TSPAN32 CD4 MYO18A CBLB CASP5 SELPLG LAT BAX CD5 JUN GZMA KLRG1 RIPOR2 CD3E ZAP70 XBP1 STAT6 PDIA4 SELL CST7 JUNB TCF7 GZMK IFITM2 IFNG DUSP2 PDIA6 CD63 GZMH CD52 ADA VPS28 ATF6B S100A10 CXCR4 CTLA4 MYD88 GAPDH PRDM1 LCK KLRB1 CCND2 PTPRC GNAI2 CTSW IFITM3 LAMP1 STAT4 LIPA FOSB RUNX3 IL32 CD44 CD74 CD3D ITGA4 BCL11B PRF1 BTG1 RGS1 VSIR FYN CX3CR1 ELMO2 IFNGR1 GIMAP5 NCOR2 IGBP1 CD3G IL7R CD69 IKZF1 DOCK8 TNF RPN2 CD48

Column: 41467_2024_45213_MOESM6_ESM.xlsx-CD4_B_FlareV_vs_FlareB-marker
Genes (112): ZNF683 NCOR2 JUN BIN2 JUNB CD3G GNLY CXCR3 DUSP2 DOCK8 DUSP1 FYB1 CST7 GAPDH CTSD GIMAP5 LGALS1 XBP1 FCGR3A PRF1 PIK3IP1 RPN2 S100A10 RORA IL4R LCK LIPA CD63 CD69 RGS1 STAT3 CD52 GIMAP2 VPS28 KLRB1 RUNX3 IFNG ATF6B GZMH PCNA CCL5 PDIA4 IFITM3 CD2 ARL4C ITGAM IL32 IL23R VSIR ITGB2 CXCR4 CD300A CCL3 PTPRC ITGA4 IL7R FYN APOBEC3C CD3D RIPOR2 SELPLG B3GAT1 IGBP1 STAT6 IFNGR1 KLRG1 TBX21 CD6 CASP5 CD48 CD44 GZMK PDIA6 LAMP1 ITGAE CX3CR1 IKZF1 GZMA GNAI2 APOBEC3G FOSB NKG7 BAX SELL CD247 CD74 ADA CTLA4 MYD88 CCND2 CD3E CD37 CD5 CCL4 ANXA5 LAT TRIB2 TSPAN32 BTG1 STAT4 GZMB CD4 ZAP70 PRDM1 ELMO2 BCL11B LEF1 IFITM2 CTSW IL2RB MYO18A TNF

Column: 41467_2024_45213_MOESM6_ESM.xlsx-CD4_B_FlareV_vs_RemV-marker
Genes (115): TNF IL2RB SELPLG XBP1 CTLA4 RPN2 S100A10 PRDM1 GZMK VSIR IL32 ITGAM BCL11B LGALS1 MYD88 FCGR3A IL4R BIN2 PDIA4 APOBEC3C IL7R ZAP70 RUNX3 PRF1 STAT4 CD3E ITGA4 PTPRC KLRB1 CD3D LIPA CCND2 STAT6 FYN CX3CR1 IFITM3 ELMO2 CD79B GZMB PIK3IP1 CASP5 CCL5 TBX21 CXCR3 DUSP2 IKZF1 GAPDH ITGAE BTG1 KLRG1 CXCR4 BAX LEF1 GNLY GNAI2 CD3G GZMH NCOR2 FOSB NKG7 IFITM2 CD6 STAT3 B3GAT1 CD69 CD300A GIMAP2 CD48 TRIB2 SELL CD63 CD74 IL23R GIMAP5 CD2 DUSP1 CCL4 ANXA5 CTSW PDIA6 IGBP1 CCL3 JUN APOBEC3G FYB1 RORA RIPOR2 LAT ITGB2 ARL4C GZMA CD44 ATF6B TSPAN32 JUNB PCNA CD247 VPS28 ADA CD5 IFNGR1 CD52 LAG3 MYO18A IFNG LAMP1 CD4 CD244 LCK ZNF683 DOCK8 CST7 RGS1 CD37 CTSD

Column: 41467_2024_45213_MOESM6_ESM.xlsx-CD4_B_RemV_vs_RemB-marker
Genes (110): IFITM3 PCNA CD63 ITGA4 IL2RB NCOR2 CBLB IL23R IL32 CD300A DUSP1 IFNG ADA ANXA5 APOBEC3C CD52 ZNF683 TSPAN32 VSIR ATF6B PRF1 GZMK BTG1 IKZF1 GZMH CCND2 CTSD IGBP1 GNAI2 CTSW XBP1 RUNX3 CD74 PDIA6 PTPRC CD5 CD247 NKG7 FOSB RGS1 KLRG1 VPS28 GIMAP2 IL7R RPN2 ARL4C CD4 FYN CTLA4 MYD88 BIN2 PDIA4 CD3G IFITM2 GZMB LAG3 IL4R CD79B ITGB2 STAT3 ZAP70 LAT LCK FYB1 CCL3 TNF GIMAP5 CCL4 JUN CD44 GAPDH CD48 KLRB1 BAX RORA LAMP1 PRDM1 B3GAT1 CST7 CD3D CXCR4 GNLY MYO18A S100A10 CD6 CX3CR1 TCF7 GZMA CD244 STAT4 DOCK8 CD3E CASP5 ELMO2 JUNB PIK3IP1 TBX21 CD2 DUSP2 CCL5 STAT6 APOBEC3G LIPA RIPOR2 LGALS1 ITGAM CD69 CD37 BCL11B SELPLG

Column: 41467_2024_45213_MOESM6_ESM.xlsx-CD4_C_FlareB_vs_RemB-marker
Genes (153): RNASE2 LYN JUN LGALS3 RPN2 GAPDH GAB2 DOCK8 VPS28 LAT2 STAT3 CD163 S100A10 IL1B TNFRSF8 CXCL2 CCL4 SELL AQP9 IFITM2 S100A12 LAMP1 PDIA4 S100A9 CYB5B CX3CR1 DUSP2 IL1RN SLC7A7 ELMO2 CD300A TNFSF13 FOSB CD244 ITGA4 XBP1 TLR8 IL4R FYB1 IL15 ADGRE1 CD48 FCN1 MGST1 NKG7 CD74 CXCL16 COPG1 CCL5 FCER1G PDIA6 CD9 ITGB2 STAT1 LAP3 KCNE3 LGALS9 BCL6 PIK3AP1 ICAM1 GNAI2 CD36 CD37 EGR1 ITGAX CD33 IRF8 ENTPD1 BCL2A1 CD4 LY86 STAT6 CD14 LILRB4 CLEC10A IGBP1 RNASE6 CD40 KDELR1 MYD88 TSPAN32 TREM1 BIN2 RGS1 NAMPT PTPRC ITGAM CNOT2 FYN IL23R VEGFA FCGR3A QPCT DUSP1 F13A1 IL15RA CCR1 TNFSF8 VSIR IL32 SNCA F5 TNFSF13B THBS1 ARL4C CXCL8 LGALS1 CD44 IL18 PIK3IP1 TNFSF10 CD52 LIPA FTH1 NINJ2 JUNB SELPLG ANXA5 CTSD CASP5 BTG1 APOBEC3C IFITM3 PSEN1 TNF APOBEC3G IER3 GIMAP2 CLEC4E TLR2 CCR2 BAX ITGAE IKZF1 RIPOR2 HAVCR2 MYO18A PCNA FCER1A CD86 CD63 TGFBI CCL3 CXCR4 RUNX3 EEIG2 YBX3 IFNGR1 CLEC4D VNN2 FOSL1 ATF6B STAT5A

Column: 41467_2024_45213_MOESM6_ESM.xlsx-CD4_C_FlareV_vs_FlareB-marker
Genes (150): EGR1 COPG1 CYB5B TNFSF8 KCNE3 LYN ATF6B IL1RN AQP9 S100A10 TREM1 TLR8 ICAM1 PIK3AP1 LGALS3 APOBEC3C KDELR1 S100A9 CCL3 CD63 ITGAX CD9 S100A12 CTSD LAMP1 NAMPT ELMO2 LGALS1 F5 BIN2 JUN CD4 TNFSF13B TNFSF13 CD52 PDIA6 SELPLG NKG7 RIPOR2 ANXA5 ITGB2 VPS28 CD40 PIK3IP1 CLEC4E CD36 LAP3 GAPDH RUNX3 GAB2 FTH1 IL4R JUNB STAT5A TNFRSF8 FYN GNAI2 RGS1 PSEN1 STAT6 IL18 HAVCR2 CD48 CD14 CD300A RPN2 RNASE2 BCL2A1 SELL ADGRE1 PDIA4 IL15RA CD163 CD244 PCNA IRF8 LAT2 TSPAN32 BAX TLR2 LY86 PTPRC ITGAE IL23R LGALS9 VNN2 YBX3 MGST1 IL15 GIMAP2 DUSP2 NINJ2 IER3 VEGFA CXCL2 RNASE6 EEIG2 CNOT2 CXCL16 CCR1 XBP1 BTG1 CLEC10A FCGR3A IFITM2 FOSB CD37 ENTPD1 IGBP1 BCL6 IL1B SLC7A7 CXCL8 CASP5 QPCT CCR2 APOBEC3G CX3CR1 SNCA CLEC4D CD86 LILRB4 TGFBI CD33 IFITM3 LIPA TNFSF10 ITGA4 CD74 VSIR CXCR4 ITGAM CCL4 STAT3 ARL4C FCN1 TNF MYD88 IFNGR1 DUSP1 IKZF1 FCER1G FYB1 CD44 FCER1A F13A1 DOCK8 THBS1 FOSL1 MYO18A

Column: 41467_2024_45213_MOESM6_ESM.xlsx-CD4_C_FlareV_vs_RemV-marker
Genes (151): F13A1 BCL6 ELMO2 TREM1 CD44 LY86 DUSP2 LYN BCL2A1 IL23R ANXA5 BAX FOSB FOSL1 LGALS1 BIN2 IFNGR1 CD14 CD36 LIPA SLC7A7 PTPRC TNFSF10 CD37 FCGR3A IL4R SELL VSIR TGFBI TLR2 VNN2 CXCL2 JUN S100A9 CCR1 PDIA6 CLEC4D IRF8 ARL4C IKZF1 FCN1 CX3CR1 LGALS3 CNOT2 FTH1 GAB2 LAP3 MGST1 ITGB2 PIK3AP1 STAT3 VPS28 HAVCR2 SNCA ITGAM RPN2 QPCT ITGA4 EEIG2 MYD88 ICAM1 FYN CD4 FCER1A TSPAN32 NAMPT CXCL8 CD163 COPG1 LAMP1 DOCK8 FCER1G DUSP1 CD33 YBX3 CXCL16 CCR2 CCL4 APOBEC3C CD300A VEGFA CD74 TNFSF8 STAT5A LILRB4 CASP5 PIK3IP1 BTG1 IL32 GAPDH NINJ2 ENTPD1 CD9 ATF6B KCNE3 NKG7 SELPLG IL18 MYO18A EGR3 GNAI2 CCL3 TNFSF13 IL15 RUNX3 PSEN1 S100A10 KDELR1 CD52 CD86 RGS1 CTSD ITGAE IFITM2 APOBEC3G PDIA4 IL1RN RNASE6 XBP1 CD244 ITGAX RNASE2 THBS1 LAT2 JUNB TNFSF13B F5 CD48 STAT1 PCNA IFITM3 STAT6 TNF CYB5B AQP9 GIMAP2 IGBP1 TLR8 CXCR4 FYB1 S100A12 LGALS9 IL1B CLEC4E CCL5 IER3 ADGRE1 RIPOR2 CLEC10A CD63 EGR1

Column: 41467_2024_45213_MOESM6_ESM.xlsx-CD4_C_RemV_vs_RemB-marker
Genes (144): TNFSF13 LAT2 RIPOR2 CD300A TGFBI GNAI2 ATF6B RUNX3 DUSP1 LGALS3 BIN2 TREM1 PTPRC ITGB2 APOBEC3C ITGA4 FYB1 KDELR1 KCNE3 LY86 CD48 CX3CR1 LIPA IL4R MYO18A CXCL8 NINJ2 SELL IFITM3 CD33 VSIR ELMO2 CD52 CD63 BCL6 CLEC4E SLC7A7 EGR1 YBX3 RGS1 BCL2A1 MYD88 SELPLG RNASE2 CXCL2 LGALS9 COPG1 VEGFA CCL3 CCR1 IFITM2 CYB5B XBP1 STAT6 ARL4C GAPDH ADGRE1 PDIA6 RNASE6 APOBEC3G LILRB4 EGR3 FTH1 IKZF1 FOSB MGST1 JUN IL32 DOCK8 S100A12 STAT1 PDIA4 PCNA RPN2 AQP9 BAX S100A10 CD86 CXCL16 VNN2 CXCR4 CCL5 IGBP1 TNFSF10 LYN ITGAE TLR8 FYN GAB2 S100A9 CD37 PSEN1 CCL4 IL23R IRF8 CNOT2 LGALS1 STAT5A CD163 IL1B ITGAM STAT3 VPS28 ICAM1 IL1RN TNFSF13B TLR2 JUNB SNCA FCGR3A IFNGR1 IER3 TNF CCR2 DUSP2 CD74 IL18 LAP3 F5 PIK3AP1 F13A1 CASP5 FCER1G ENTPD1 TSPAN32 CLEC10A CTSD HAVCR2 CD14 CD44 NAMPT PIK3IP1 CLEC4D ITGAX LAMP1 BTG1 GIMAP2 CD36 TNFSF8 CD244 CD4 FCN1 QPCT ANXA5

Column: 41467_2024_45213_MOESM6_ESM.xlsx-CD4_D_FlareB_vs_RemB-marker
Genes (118): FOSB CST7 MYO18A CTSD STAT6 TRAT1 IL7R CD37 BAX CCR7 CTLA4 CD44 TNFRSF25 CYB5B S100A10 IFITM2 DUSP1 TNFRSF4 PTPRC CTSW BTG1 LIPA TNF CD27 IL32 LGALS9 XBP1 ELMO2 TNFSF8 MYC STAT5A CD2 FAS PIK3IP1 STAT3 LGALS1 CD74 RORA BIRC3 FYB1 IGBP1 KLRB1 DOCK8 GIMAP5 CD52 JUN VSIR CD63 FTH1 ZAP70 RIPOR2 CCL5 IL2RB GNAI2 CXCR4 RORC ARL4C GAPDH PCNA LGALS3 BCL11B COPG1 APOBEC3G DUSP2 TSPAN32 CD7 APOBEC3C TNFSF10 TCF7 CD3G CD5 CD28 ATF6B ADA IKZF1 CD3E BCL2 CD48 GIMAP2 MYD88 CD69 RUNX3 RPN2 ICOS FYN CCND2 IFITM3 ITGA4 CNOT2 PDIA4 ITGB2 SELL BIN2 LCK PRDM1 VPS28 CD247 RGS1 CASP5 LEF1 SELPLG CD3D JUNB CD6 LAT IL23R LAP3 PDIA6 LTB TRIB2 NCOR2 CD4 ANXA5 IL4R LAMP1 DPP4 PASK STAT4

Column: 41467_2024_45213_MOESM6_ESM.xlsx-CD4_D_FlareV_vs_FlareB-marker
Genes (117): CD5 JUN CD74 VPS28 LIPA ICOS STAT5A CD52 TSPAN32 CD7 TNFRSF4 IGBP1 CXCR4 ARL4C RORC FYB1 CTSD LGALS3 FOSB DUSP2 PDIA4 TRAT1 CTSW BAX PRDM1 CCND2 CD3D COPG1 MYO18A ELMO2 IL2RB FTH1 LGALS1 ITGB2 ANXA5 CD48 TNFSF8 IFITM3 APOBEC3G LAP3 RIPOR2 ADA RORA APOBEC3C LEF1 CD28 CD247 ATF6B CD37 IFITM2 RGS1 IKZF1 TCF7 CD6 CASP5 SELL PDIA6 CD27 BTG1 MYC CD3G GIMAP2 CD2 CYB5B MYD88 CD44 LAT IL32 FYN TRIB2 CD69 CNOT2 VSIR ITGA4 GAPDH NCOR2 IL4R STAT3 RPN2 STAT4 PIK3IP1 DPP4 PTPRC LCK JUNB STAT6 CST7 LGALS9 KLRB1 PASK GIMAP5 BCL2 LTB IL23R CTLA4 DOCK8 CD63 XBP1 BCL11B TNFSF10 S100A10 LAMP1 TNFRSF25 SELPLG DUSP1 FAS CCR7 ZAP70 RUNX3 GNAI2 CD4 IL7R IL12RB1 PCNA CD3E BIN2 BIRC3

Column: 41467_2024_45213_MOESM6_ESM.xlsx-CD4_D_FlareV_vs_RemV-marker
Genes (118): STAT5A BIN2 RORA ARL4C BIRC3 GAPDH VSIR JUN TNFSF10 ICOS PCNA RPN2 TNFSF8 DUSP2 PDIA4 RORC STAT3 FYN MYO18A CD44 CTSW PRDM1 IL2RA CD28 XBP1 EGR1 TCF7 ADA IKZF1 PIK3IP1 APOBEC3C TNFRSF4 BCL2 ANXA5 FTH1 SELL LAMP1 IL32 BAX CTLA4 CNOT2 IFITM2 ITGB2 LIPA NCOR2 CCR7 ITGA4 LEF1 CASP5 TNFRSF25 TRIB2 CD74 IL7R CD79B DOCK8 VPS28 IL12RB1 CD6 BTG1 MYD88 CD3G CD52 CST7 PASK ZAP70 LGALS1 DUSP1 CD3E JUNB CD63 IL4R CD48 IGBP1 STAT4 LTB CD27 GIMAP2 IL2RB FOSB MYC CD3D LGALS9 CD2 LAT IL23R FAS PTPRC GNAI2 CD247 CTSD CYB5B CD7 CCND2 APOBEC3G ATF6B DPP4 S100A10 CD69 KLRB1 RGS1 CXCR4 GIMAP5 BCL11B RUNX3 IFITM3 LAP3 TRAT1 ELMO2 RIPOR2 STAT6 CD37 SELPLG FYB1 PDIA6 LGALS3 LCK CD5 CD4

Column: 41467_2024_45213_MOESM6_ESM.xlsx-CD4_D_RemV_vs_RemB-marker
Genes (118): IL2RB FAS LAMP1 RIPOR2 ZAP70 LIPA ICOS CST7 CD6 CD74 CD4 ANXA5 SELPLG IL23R CD37 TNFSF10 TRIB2 FTH1 LGALS1 CD27 DUSP2 IFITM2 IL32 S100A10 TNFRSF4 CD63 RUNX3 BTG1 BIN2 LGALS3 FYB1 ITGA4 LGALS9 BAX RORA MYD88 CD48 CD52 LAT MYO18A DUSP1 DOCK8 LEF1 GIMAP2 ARL4C JUN CTSD CD247 CD44 STAT5A TNF BCL11B TNFSF8 IGBP1 FOSB STAT3 CD2 IFITM3 MYC IL2RA LTB VPS28 LCK STAT6 APOBEC3G PDIA6 RORC PASK RPN2 IL7R ELMO2 SELL XBP1 CCND2 KLRB1 IKZF1 PIK3IP1 CTLA4 CD28 BCL2 NCOR2 CCR7 CCL5 CD69 GNAI2 STAT4 LAP3 CD79B FYN CD3G PDIA4 PRDM1 BIRC3 DPP4 IL4R CD3E CD3D VSIR CASP5 EGR1 ATF6B CYB5B GAPDH APOBEC3C PTPRC ITGB2 CD5 TRAT1 CTSW RGS1 CXCR4 ADA TNFRSF25 TCF7 GIMAP5 CD7 JUNB PCNA

Column: 41467_2024_45213_MOESM6_ESM.xlsx-CD4_E_FlareB_vs_RemB-marker
Genes (116): ATF6B SELL BCL11B FYB1 CD27 BCL2 IL23R FTH1 CD63 CTSD LTB TXK S100A10 TRIB2 LGALS1 CXCR4 CCL5 IL2RB ARL4C TCF7 FYN CD7 BIRC3 FOXP1 GNAI2 BTG1 CNOT2 CD48 EGR1 STAT4 XBP1 GIMAP2 CTLA4 CD28 ELMO2 CCND2 ZAP70 CD44 DPP4 VPS28 ITGB2 APOBEC3G GAPDH DOCK8 FAS CD69 IFITM3 STAT5A GZMA STAT6 JUN GIMAP5 PCNA PASK LGALS9 LAP3 CTSW CD5 CD247 ITGA4 CXCR3 CD52 IL32 FOSB PIK3IP1 TNFSF8 LAT CD2 MYC RUNX3 LIPA TNFRSF25 DUSP2 BAX KLRB1 BIN2 CD74 JUNB LCK PTPRC APOBEC3C CD3D RGS1 IFITM2 IGBP1 ANXA5 IKZF1 CD4 TRAT1 ICOS DUSP1 VSIR PRDM1 SELPLG IL7R IL4R CST7 LEF1 CD3G CASP5 LAMP1 MYD88 RIPOR2 TNFSF10 STAT3 CD37 CD3E GZMK PDIA6 RPN2 NCOR2 MYO18A CD6 PDIA4 ADA CCR7

Column: 41467_2024_45213_MOESM6_ESM.xlsx-CD4_E_FlareV_vs_FlareB-marker
Genes (116): GNAI2 CD28 GIMAP5 ADA BIN2 SELPLG CD7 CCND2 SELL TNFSF10 RPN2 RUNX3 FOXO1 ITGA4 DUSP2 PASK LEF1 IL23R XBP1 BIRC3 ANXA5 TNFSF8 IFITM3 CST7 GAPDH CD6 CD247 CD52 GZMA MYO18A IFITM2 TRIB2 CTLA4 MYD88 DOCK8 TRAT1 ARL4C ICOS TCF7 PDIA6 CNOT2 IL32 CCR7 CTSW CD63 LGALS1 JUN ATF6B PDIA4 CD4 CCL5 CTSD LAP3 IL7R FTH1 BCL2 CD27 PTPRC LCK APOBEC3G IL4R TNFRSF25 FYB1 GZMK ITGB2 KLRB1 ELMO2 LAT STAT6 IKZF1 FOXP1 RGS1 DPP4 TXK MYC BCL11B CD37 CD3D CD5 CD3G JUNB CD74 CD2 NCOR2 FAS DUSP1 STAT3 BTG1 LGALS9 VSIR CXCR4 STAT5A STAT4 S100A10 CASP5 CD69 IL2RB GIMAP2 PCNA RIPOR2 PRDM1 PIK3IP1 APOBEC3C LTB FOSB BAX CXCR3 LAMP1 FYN VPS28 CD48 CD3E ZAP70 IGBP1 CD44 LIPA

Column: 41467_2024_45213_MOESM6_ESM.xlsx-CD4_E_FlareV_vs_RemV-marker
Genes (118): CD44 APOBEC3G ELMO2 BCL2 RPN2 CCR7 NCOR2 CD69 LTB CD3G BCL11B ARL4C TNFSF8 FYN KLRB1 IFITM2 CD37 PCNA CD28 CXCR3 CST7 LIPA IL32 IFITM3 DUSP2 FOXO1 CD7 GZMK CCL5 CD79B DUSP1 LGALS1 CD48 RGS1 CD3D CCND2 CD6 LAT BIN2 MYD88 CTSW PASK JUN PRDM1 CD63 RUNX3 TNFRSF25 RIPOR2 ZAP70 GIMAP2 DPP4 CD5 EGR1 GZMA ITGB2 CD2 CD52 LGALS9 FTH1 CNOT2 ICOS CD74 FOXP1 ANXA5 CXCR4 GNAI2 TNF LCK CASP5 PIK3IP1 GIMAP5 S100A10 STAT3 FYB1 IL7R VPS28 FOSB APOBEC3C LEF1 ATF6B IL2RB CD247 IL4R STAT5A STAT4 CTLA4 PTPRC MYC BAX JUNB XBP1 IKZF1 CD4 SELPLG CD3E ITGA4 VSIR TCF7 CD27 GAPDH CTSD LAP3 SELL STAT6 BTG1 PDIA4 IL23R MYO18A TRAT1 TNFSF10 BIRC3 FAS ADA IGBP1 TRIB2 PDIA6 DOCK8 LAMP1

Column: 41467_2024_45213_MOESM6_ESM.xlsx-CD4_E_RemV_vs_RemB-marker
Genes (113): RIPOR2 BTG1 IFITM2 CXCR3 CD37 IL23R CD4 PCNA APOBEC3C ATF6B TNFSF10 CD3E BIN2 FAS IL2RB TNFSF8 DUSP1 CD44 GIMAP2 CTSD PDIA4 NCOR2 DUSP2 FYN CTSW CD52 RPN2 BCL2 EGR1 LCK RUNX3 TNF MYC APOBEC3G STAT3 CD79B PASK CCL5 ITGA4 S100A10 LTB CCR7 CD3D IGBP1 SELPLG CD48 STAT4 LGALS1 DPP4 FYB1 PDIA6 FTH1 CD74 GIMAP5 STAT5A ANXA5 VPS28 BIRC3 CD6 CCND2 TRIB2 XBP1 ZAP70 GZMA IKZF1 STAT6 ITGB2 CST7 RGS1 GZMK BAX PRDM1 GAPDH FOXP1 FOSB BCL11B LGALS9 CASP5 PTPRC CD5 LAT DOCK8 PIK3IP1 ARL4C CD27 CD69 KLRB1 TNFRSF25 CD2 CD7 JUN TRAT1 CD63 SELL VSIR ICOS IL7R CXCR4 CD247 LIPA LAMP1 JUNB IL32 TCF7 MYD88 IL4R ADA CD3G CD28 MYO18A GNAI2 IFITM3 LEF1

Column: 41467_2024_45213_MOESM6_ESM.xlsx-CD4_F_FlareB_vs_RemB-marker
Genes (120): CXCR3 BAX PDIA4 DUSP1 PTPRC PDIA6 GZMA STAT1 LGALS9 RUNX3 CD247 LTB APOBEC3C CD4 CCR7 DOCK8 CCL5 BIRC3 XBP1 LAMP1 ELMO2 ANXA5 GIMAP2 CD3G SELPLG CD7 IFITM2 CXCR5 CYB5B CD74 GIMAP5 EGR1 STAT3 GAPDH IL2RB VSIR TNFSF8 ZAP70 PASK FOXP1 KLRB1 PRDM1 FOSB TRIB2 IL7R APOBEC3G CD5 RIPOR2 CD37 CCND2 CASP5 SELL CD52 RPN2 CST7 PCNA CTLA4 STAT5A LIPA ITGA4 ICOS JUNB BTG1 MYC LCK VPS28 FAS ATF6B PIK3IP1 CD28 ITGAE IL23R JUN TIGIT IL12RB1 IGBP1 CD69 ARL4C NINJ2 CD48 LGALS1 IL32 ADA TNFRSF25 CD44 MYO18A CD3D TNFSF10 TRAT1 IFITM3 STAT6 F5 BCL11B STAT4 NCOR2 RGS1 CXCR4 LEF1 CD27 LAP3 CNOT2 FYB1 IL4R IKZF1 CD3E CD79B S100A10 ITGB2 GNAI2 TCF7 CTSD TXK CD2 FYN MYD88 DUSP2 CD6 BIN2 CD63 LAT

Column: 41467_2024_45213_MOESM6_ESM.xlsx-CD4_F_FlareV_vs_FlareB-marker
Genes (122): PDIA4 LCK ATF6B CD44 PASK APOBEC3C FAS RUNX3 IFITM3 BCL11B CD69 ICOS NINJ2 LIPA GIMAP5 DOCK8 CD74 MYD88 TNFRSF25 TNFSF8 CD79B BIN2 GNAI2 LAT KLRB1 CD5 STAT6 STAT5A IL2RB IL23R CCND2 VSIR IFNG PRDM1 CTLA4 FYN MYC IKZF1 BAX FOXO1 VPS28 FYB1 IL7R ITGAE PIK3IP1 RGS1 IL4R CD3G CTSD FOSB CST7 S100A10 LGALS9 TRIB2 CD7 LGALS1 CD27 NCOR2 TCF7 ZAP70 SELPLG MYO18A APOBEC3G CYB5B BIRC3 CD48 CXCR3 CD3E CD63 IL12RB1 CD28 GIMAP2 JUNB RIPOR2 GAPDH PCNA SELL CD6 EGR1 XBP1 ADA BTG1 IFITM2 CNOT2 JUN CD4 TRAT1 RPN2 ITGA4 ITGB2 CD2 TIGIT DUSP4 F5 PTPRC STAT3 CCR7 LEF1 CD37 LAMP1 ELMO2 GZMA FOXP1 TXK DUSP1 LAP3 PDIA6 ANXA5 CXCR4 KDELR1 CD247 IL32 CASP5 IGBP1 CD3D ARL4C LTB CD52 CXCR5 STAT4 DUSP2 TNFSF10

Column: 41467_2024_45213_MOESM6_ESM.xlsx-CD4_F_FlareV_vs_RemV-marker
Genes (120): IL4R CD3E ADA PTPRC TNFSF10 ITGAE KLRB1 PCNA PASK CST7 LGALS9 CD7 JUN CCL5 IFNG CXCR3 CD37 IL32 STAT3 TRIB2 PIK3IP1 STAT5A CD28 IFITM3 LAP3 CD74 GAPDH APOBEC3G SELL LIPA CD4 IL2RB CD79B CD247 KDELR1 MYO18A CD48 DOCK8 CD6 CCR7 ANXA5 CD3G LAT TNFRSF25 GIMAP2 LCK RUNX3 CD5 DUSP1 TIGIT DUSP2 CXCR4 FYB1 BIRC3 LEF1 IFITM2 CD27 CD3D FOSB IL12RB1 F5 CD69 CASP5 ZAP70 RIPOR2 FYN IL23R CYB5B FOXO1 CTSD ITGA4 ARL4C VPS28 IL7R ICOS CD63 S100A10 CD44 ELMO2 PRDM1 STAT6 DUSP4 TRAT1 FAS PDIA6 BAX CD52 SELPLG STAT4 CD2 RGS1 MYC XBP1 CNOT2 BCL11B RPN2 PDIA4 CTLA4 LGALS1 GZMA NCOR2 JUNB LTB BTG1 TNFSF8 NINJ2 ITGB2 APOBEC3C GIMAP5 LAMP1 BIN2 MYD88 CCND2 EGR1 GNAI2 IGBP1 ATF6B VSIR IKZF1 TCF7

Column: 41467_2024_45213_MOESM6_ESM.xlsx-CD4_F_RemV_vs_RemB-marker
Genes (119): CD48 CCL5 BIN2 IL23R IGBP1 LGALS1 CCR7 STAT3 BAX GIMAP5 CTSD CNOT2 PIK3IP1 STAT1 ITGB2 VSIR CD3G TRAT1 CD44 IL32 PCNA CST7 RPN2 FYN RGS1 LAT CD28 CD69 NCOR2 SELL CD63 FOSB DUSP1 CXCR4 FYB1 FAS CTLA4 CCND2 MYO18A CYB5B CD4 SELPLG TNFRSF25 CD3E BIRC3 PRDM1 GZMA RIPOR2 DUSP2 CD5 STAT4 LGALS9 EGR1 STAT6 IFITM3 S100A10 CXCR3 MYD88 LAMP1 IKZF1 CD6 LAP3 IFNG TXK CD74 BCL11B TCF7 IFITM2 PASK CD79B XBP1 ITGA4 NINJ2 CD27 PDIA6 TIGIT CASP5 IL4R GIMAP2 CD7 ATF6B STAT5A RUNX3 LIPA BTG1 KLRB1 ADA TRIB2 ANXA5 LEF1 ARL4C JUNB JUN MYC TNFSF8 DOCK8 TNFSF10 VPS28 CD2 PTPRC APOBEC3C IL7R ITGAE IL12RB1 GNAI2 GAPDH DUSP4 CD3D PDIA4 APOBEC3G ICOS ZAP70 LCK CD37 F5 LTB IL2RB CD247 CD52

Column: 41467_2024_45213_MOESM6_ESM.xlsx-CD4_G_FlareB_vs_RemB-marker
Genes (121): LAT CNOT2 GNAI2 GIMAP5 DUSP1 LGALS3 CD300A MYD88 ITGB2 CD28 COPG1 DPP4 RIPOR2 TRIB2 KLRB1 IL4R CD4 APOBEC3C CD69 JUN TNF GZMA CCL5 FYN ADA GZMK ITGA4 FOXP1 LGALS1 FAS TNFSF10 IKZF1 NKG7 CTSW TNFSF8 DOCK8 GIMAP2 APOBEC3G PASK CD48 STAT4 TNFRSF25 TSPAN32 LIPA LTB ICOS PDIA4 GAPDH CD63 SELPLG XBP1 CTSD CCR7 PCNA LEF1 BTG1 S100A10 FOSB FYB1 CD7 IL7R LCK RPN2 CBLB CCND2 JUNB EGR1 CD2 ANXA5 CD6 VPS28 RGS1 CD37 PTPRC PDIA6 CD74 CD44 CXCR4 NCOR2 IL32 IL2RB IL23R STAT5A CD3D RORA IGBP1 MYC CASP5 CD247 PIK3IP1 CD5 ARL4C CXCR3 LAP3 STAT6 BCL11B LGALS9 BIRC3 BAX CD27 CD3E BCL2 DUSP2 STAT3 SELL MYO18A LAMP1 CST7 TCF7 VSIR BIN2 CD52 IFITM3 PRDM1 ATF6B TRAT1 IFITM2 ZAP70 CD3G RUNX3 FTH1

Column: 41467_2024_45213_MOESM6_ESM.xlsx-CD4_G_FlareV_vs_FlareB-marker
Genes (124): LAMP1 CD7 JUN BTG1 KLRG1 CD74 ITGA4 CD5 TNF TNFSF8 IFITM3 CD4 S100A10 MYD88 CXCR3 ICOS GAPDH CD3E CCND2 TCF7 CCL5 DUSP1 JUNB FAS CASP5 RUNX3 NCOR2 KLRB1 MYC BCL2 PTPRC STAT5A TNFSF10 ZAP70 CXCR4 CD63 CD28 GIMAP5 LCK FOSB LTB CYB5B STAT4 COPG1 FOXP1 CTSW TRAT1 LEF1 CCR7 GNAI2 IFITM2 PDIA6 PRDM1 DUSP2 FYB1 IGBP1 CD48 LIPA RORA SELPLG IL4R EGR1 VPS28 DPP4 LGALS9 APOBEC3C TRIB2 LGALS3 CD52 BCL11B IL2RB APOBEC3G ARL4C CD69 ANXA5 STAT3 CBLB TXK CD37 CD27 IL32 SELL MYO18A GIMAP2 LAT LGALS1 FYN STAT6 CD3D CD3G IL23R PDIA4 PIK3IP1 DOCK8 CST7 CD6 TSPAN32 GZMK CD247 PCNA TNFRSF25 BIN2 FOXO1 ATF6B IKZF1 VSIR CD2 BAX BIRC3 CD300A IL7R RIPOR2 RPN2 XBP1 ITGB2 ADA NKG7 RGS1 PRF1 GZMA CNOT2 PASK CTSD CD44

Column: 41467_2024_45213_MOESM6_ESM.xlsx-CD4_G_FlareV_vs_RemV-marker
Genes (121): CXCR3 S100A10 ANXA5 CD27 LEF1 CD69 IKZF1 CNOT2 CD3D FOSB CTSW KLRG1 CYB5B PTPRC FYN PCNA LAMP1 TNFRSF25 GIMAP5 FOXO1 ICOS BCL2 CD247 ITGB2 ADA LIPA MYC LGALS3 LCK CD63 CD44 PDIA6 LAT CCR7 IL2RB DUSP1 GAPDH DUSP2 ZAP70 APOBEC3G RORA CD3E RIPOR2 KLRB1 VSIR CD7 GNAI2 CXCR4 CD52 TNFSF8 IL4R CD6 SELPLG PRDM1 STAT4 MYD88 TCF7 JUNB JUN STAT5A ELMO2 PDIA4 BIN2 PRF1 CD2 GZMK PIK3IP1 CD3G ITGA4 STAT6 RUNX3 CCND2 LTB FTH1 CD74 ATF6B EGR1 BAX IFITM3 SELL PASK IFITM2 XBP1 IL7R CD37 MYO18A DPP4 DOCK8 GZMA CD300A CD48 CD28 RPN2 STAT3 ARL4C TSPAN32 NCOR2 IL23R TNF BTG1 LGALS9 FYB1 CTSD IL32 TRIB2 TXK CCL5 CD4 RGS1 GIMAP2 LGALS1 BIRC3 CD5 IGBP1 CASP5 CST7 TNFSF10 APOBEC3C BCL11B TRAT1 VPS28
